Paper: PMC12273476
Gene lists read by software from the paper's tables and supplementary files (Rummagene). Names were converted to human gene symbols, whatever the organism studied; row order is not kept.

Column: 12953_2025_244_MOESM36_ESM.xlsx-Sheet1-Unnamed_0
Genes (16): PRF1, BCL11B, GNLY, GPR84, CD247, ANKRD22, FCER1A, ARG1, OLFM4, HP, ANXA3, MMP8, MCEMP1, VNN1, LEF1, CD177

Column: 12953_2025_244_MOESM43_ESM.xlsx-Sheet1-Unnamed_0
Genes (6): IFIT3, IFIH1, ISG15, IFIT1, UBE2L6, IFIT2

Column: 12953_2025_244_MOESM43_ESM.xlsx-Sheet1-IFIH1_1
Genes (5): ISG15, IFIT1, IFIT3, IFIT2, UBE2L6

Column: 12953_2025_244_MOESM44_ESM.xlsx-HE-Unnamed_0
Genes (7): C6, C3, PSMD1, C5, C2, C4A, RPS5
